Paper: PMC5859294
Source: Rummagene, which extracts columns of genes from supplementary tables. Genes are given as human symbols even where the study used another organism, and not in the table's order.

Column: 41598_2018_23218_MOESM6_ESM.xlsx-PRIMER-Supplemental_table_6_List_of_primers
Caption: Supplemental table 6
Genes (14): GZMB TFF3 FABP6 LYZ CLCA1 MMP9 SPINK4 SPDEF LGALS3 MMP2 GZMH RND3 CDH1 RBP2

Column: 41598_2018_23218_MOESM7_ESM.xlsx-S_Table_1-Unnamed_0
Caption: Supplemental table 7
Genes (8): STAT5B PBX3 SOX2 SOX3 SOX7 CRIPTO NANOG E2F7
